Paper: PMC8183066
Source: Rummagene, which extracts columns of genes from supplementary tables. Genes are given as human symbols even where the study used another organism, and not in the table's order.

Column: 12985_2021_1592_MOESM2_ESM.xls-Table_S2-Gene
Caption: response to viral infection, we collected the whole cell lysates of MDBK cells at 1**2**  Additional file 2: Table S2. The results of significantly differentially expressed proteins (p < 0.05 and FC > 1.5 or < 0.67 ([fold change, FC]) in the BVDV NADL-infected MDBK cells at 12, 24, and 48 h after infection using iTRAQ technology
Genes (619): NCAPG MX2 ABCD3 MACROD1 SLC25A11 CEP55 PUSL1 SMARCB1 FADS1 EHD3 UNC119B EIF1 EIF3K RPS24 CD47 RBMX SLC39A8 PLP2 MPND WBP11 HSPA1A MVD H1-10 STK39 DDX31 SH2D4A PTPA HNRNPM TTLL12 RPL29 FLOT2 LGALS8 CLPB ADIPOQ RPL34 RAD50 MRPL41 AP3S1 RIOK1 A2M NCEH1 CFL2 CBS RPL15 SRPK2 CDCA3 NXF1 GGCX S100A11 UAP1 EDC3 PPP4C RAB5C NAA15 S100A2 MPRIP HAT1 ANXA11 ID1 PHB2 NAXE TCOF1 KRT79 TGFBR3 PURB RFC3 CHCHD3 DAZAP1 EDEM3 RBM3 MRPL58 DPP3 GEMIN8 SMUG1 ARF4 NMT2 MSRA SLK MIF PSMB3 MTARC2 PLEKHA1 HDGF DNAJC19 SDS CWF19L1 STK17A GAPVD1 PRNP PTGDR2 CTSZ RAB15 DNAJA2 ZNF830 PDPN UBA6 PPFIBP1 DDX6 MRPS25 SARAF SIRAL1 C3 CHP1 ABITRAM THOC3 EIF4E CYTH1 RANBP1 SUMF1 CAPRIN1 EVL MRPS26 TMED2 GAR1 ERO1B EIF4EBP1 ARHGAP1 DAP MRE11 CHMP4C PLS1 PDHB PDCL MARCKS RPLP1 PRKCI SDF2 RANBP10 PKM AUH PHF23 ARHGAP12 B3GALT6 DHODH ATF1 MICAL1 OGFR DUS4L ANKRD31 ASL TOM1L1 RPSA RACGAP1 RBFOX2 RPL30 HIKESHI MRPL32 TAX1BP3 CCDC12 PLG SPIN1 SRSF4 ACYP1 NDUFS4 ANXA7 ENOPH1 APOH PPP1R9B ZC3H18 SERBP1 SMARCA5 HNRNPUL1 SUMO2 PPM1G LTA4H CMPK1 CRIP1 TRAPPC3 ITIH2 ADRM1 RCN3 IDUA PDZD11 TUBA1C YTHDC1 SLC16A3 DSP TKT TTC17 GON7 RRP1 ARHGEF2 GC SERPINA1 ELAVL1 NAP1L4 EMC7 HEXIM1 ISCA2 TNFRSF10D ARL1 ARF6 AKAP17A SHOC2 CMTM6 SPTLC2 NDUFC2 PPM1H CSK DRG2 PRDX6 MTHFS RAB31 TREX1 RGS10 USP10 FAHD1 ITGB5 STXBP3 NCSTN TSPAN18 ALDH18A1 UBAP2 EEF2 PPIE NQO2 AP1S1 ILKAP TRIM47 CDCP1 GOLM1 RTCB CYRIA ACADS ARPC4 WASHC1 TFE3 SF3A3 EPCAM OXR1 EIF3F TMPO NCKAP1 NDUFB9 DNAJB4 RBM5 TSR1 CREG1 TTR MAK16 NAA10 DDT PRCC PRRX1 AGFG1 ALB ATRX MIEN1 PPP6R3 UHRF1 NECAP2 OSBPL10 RAB12 AP3S2 ERLEC1 RNF220 STK38 CPSF7 YBX1 NOLC1 KPNB1 ALDH7A1 NUS1 CNPY4 UBE4B UBQLN4 DTD1 SNAP29 AASDHPPT TYMS AKAP8L PNO1 THOC1 TP53BP1 NTN1 CHORDC1 MOB3A TOMM40 TXNL1 AHSG SDK1 U2AF1 RPL17 AP2S1 MAP1S MT1E PTBP1 SLC12A2 FMR1 CNOT1 THUMPD1 PHF6 EWSR1 UBE2A UBAP1 XRCC6 DPYSL2 CYBC1 ATXN2 CD40 CIRBP FAM89B SLCO2A1 CHMP3 ADNP OXA1L CHN1 IRF2 AK1 CLIP2 CCDC137 QARS1 EIF1AD CTSS STX5 SERPINB8 GPRC5A COX16 SNAPIN NCK2 FETUB CNOT9 HEXA TSN CASP8 HGS SNW1 TAF15 GLB1 STBD1 CUL4A SEC23A PPIC APPL2 TXNRD2 GGPS1 PI4K2A SCARB2 DHCR24 COMMD2 COX19 GADD45GIP1 KRT10 SMAD2 NOP16 NFATC2IP RBM25 PSMD12 BLOC1S4 RAB8A TMEM106C RBM12B PHLDA3 ATP5F1B RHOC ARID1A MKI67 ZC3HAV1 ZC2HC1A C1QBP IDH3G ZNF609 MCM5 MSLN TM9SF3 EMC2 PHACTR2 PAFAH1B3 HNRNPA0 RAB27A PRRC2C ENAH YTHDF2 CEP41 RNF31 SPON1 EEF1AKMT2 NDUFV3 PTBP3 FAU DAPK1 GMPPB HS1BP3 DOHH COL4A1 RNF181 PSMB6 PPM1F NHLRC2 SSR4 ARHGEF7 INSR TM9SF1 NHP2 QSOX2 AFM GLUL COX7A2 HDAC2 SLC25A5 EMC1 UBA5 SUPT5H DOCK7 COX7A2L ADAM15 EIF4H SRM RHOBTB2 NCOR2 SMNDC1 PRXL2B PLAT GNG2 NXT2 CCT6A TMED1 PLEKHA7 PDCD5 SIRT5 CUEDC2 ECHDC2 DYNLL2 PSMG3 SPECC1L TMX4 PARP1 GATAD2B UBE2J1 CEBPZ XPNPEP1 PTPRK CHTOP DEGS1 CNBP ING5 HSPA8 ZNRD2 SLC35A4 NQO1 PLRG1 DNAAF10 CCDC43 DBI SYNPO TINAGL1 RPL37A NSDHL MARK3 PRPH CAV2 MGST3 GLMP FAF2 SCIN LMAN1 LMF2 SRSF2 RPS28 CCAR1 ZC3H4 MINK1 YTHDF3 NAGLU PREP RPL28 SPCS2 AAGAB SHB CTBP2 SFPQ EPHB4 ANXA10 ARFGEF1 AKTIP HPCAL1 GCDH SH3BGRL RMDN1 GSTP1 KRT1 YBEY TST RPA2 SPC25 S100A10 ABT1 PLCH1 SP1 DES GCHFR TIMM8A LPCAT1 ERBB2 RNF2 GIGYF2 ZC3H15 S100A16 SRP19 CS AARSD1 AP1M1 P2RY2 NUDCD1 HPX NR2C2AP MRPS18A SDC2 AP3D1 CAB39 TMEM106B MED4 SAAL1 MAP3K2 TRAPPC13 MAPRE2 NOAZFP TAP1 RRS1 KNG1 MAGED2 GTF2E2 PPP1R14C PPP1R18 TUBG2 SSR1 DNM1L HMGB3 BCKDHB TRAM1 UFM1 BYSL OPA3 DCDC2 CCNB2 AIF1 SF1 CFAP20 OTUD7B DSN1 PRPF8 UACA DENND10 CTSF NEDD1 USP6NL ANTXR2 GYG2 NPTN FLOT1 EZR PLPBP PPP1R2 PSIP1 OXCT1 ARL6IP5 CTPS1 PURA BBX SMPDL3B HSDL2 PDE6D OSBPL3 MRPL46 H3-3B DYNLRB1 H1-4 CSNK1E GUK1 UBXN2B YY1 SYT11 PPIL2 MRPL20 ANXA1 ZYX PGRMC1 TAF10 NUDT16L1 NDUFB6 TEAD1 MRPS35 TOR1A ALDH3A2 TMA16 CHST14 RABEP2 UPF2 XPO7 SF3B1 ALDH6A1 ANKRD49 LRRFIP2 ACLY FKBP11 AHNAK2 NUDT5 SMTNL2 TLE5 PRIM2 TFPI2 NUCB2 RPL37 G3BP1 REPIN1 RPE ANKRD54 GARS1 CCT7 MACF1 SDC1 CUX1 LIMCH1 PDE5A ARCN1 ING4 CTSA FAM110C PCYT1A
